Paper: PMC11150726
Gene lists read by software from the paper's tables and supplementary files (Rummagene). Names were converted to human gene symbols, whatever the organism studied; row order is not kept.

Column: Table_2.pdf-0-Marker
Genes (10): CD14, CD209, CD19, CD4, CD40, THBD, IL3RA, CD86, IDO1, NCAM1
